Gene lists read by software from the paper's tables and supplementary files (Rummagene). Names were converted to human gene symbols, whatever the organism studied; row order is not kept.

Genes (1007): ABCA1, ABCB1, ABCB10, ABCC4, ABCG2, ABTB1, ACACB, ACADSB, ACHE, ACKR1, ACOT13, ACP1, ACP5, ACSL1, ACSL6, ADAMTS19, ADAMTS3, ADGRG1, ADGRG5, ADHFE1, ADIPOR1, ADM, AFF1, AGAP1, AGBL5, AGFG1, AGTRAP, AHSP, AIMP2, AKAP19, AKR1E2, AKT3, ALAS2, ALDH1A2, ALDH5A1, ALPK1, AMFR, AMZ1, ANK1, ANKH, ANKRD22, ANKRD28, ANKRD9, ANOS1, ANP32B, ANTXR1, ANXA3, AP2A1, AP2B1, AP2M1, AP2S1, AP3B2, APBA2, APBB1, APOBEC3A, APOBEC3C, APOM, AQP1, ARG1, ARG2, ARHGAP10, ARHGEF12, ARHGEF37, ARL4A, ARL4C, ARL6IP1, ASAP1, ASCC2, ASIP, ASNS, ASPM, ATF5, ATG9A, ATOSB, ATP13A4, ATP1B2, ATP2B2, ATP5F1B, ATP5F1E, ATP6V0A1, ATP6V0C, ATP6V1D, ATRNL1, B3GAT1, B3GNT8, B4GALT3, BABAM1, BACE2, BAG1, BAG6, BARD1, BATF2, BBOF1, BCAM, BCL11B, BCL2L1, BCL2L13, BCL6, BEND7, BEST3, BIRC2, BLVRB, BMP2K, BMPR1A, BMX, BNIP3L, BPGM, BRD4, BRIP1, BSG, BST1, BTBD17, BTF3, BTNL8, C1orf116, C4A, C4B, C4BPA, C5, C6orf62, C9, C9orf78, CA1, CA2, CA3, CA4, CACNA1E, CAMK4, CARM1, CASC3, CASTOR2, CAT, CCDC124, CCDC15, CCDC24, CCL5, CCNDBP1, CCNI, CCR1, CCS, CD177, CD226, CD247, CD28, CD8A, CD8B, CD96, CDA, CDC25B, CDC27, CDC34, CDC42BPA, CDH1, CDH3, CDH6, CDHR3, CDIPT, CDKL4, CDKN2D, CEACAM1, CELA1, CELF3, CENPI, CFAP298-TCP10L, CFAP99, CHP1, CHPT1, CHST8, CISD2, CIZ1, CKAP4, CLEC4D, CLIC2, CLSTN2, CMAS, CMBL, CMPK2, CNPPD1, COL13A1, COL14A1, COL6A2, COLGALT2, COPS3, CPEB4, CPLX2, CR1, CR1L, CREB3L1, CREB5, CREG1, CRLF1, CROT, CRPPA, CRYBB3, CSDE1, CTNNAL1, CTSB, CUX2, CXADR, CYP3A43, CYSTM1, CYYR1, DAP, DAPP1, DCAF10, DCAF11, DCAF12, DCAF6, DCUN1D1, DDB1, DDIAS, DDX60, DDX60L, DEMA1, DENND1A, DENND4A, DHX40, DIAPH3, DLGAP5, DMTN, DNA2, DNAAF11, DNAH14, DNAJA4, DNAJB2, DNAJC25-GNG10, DNAJC6, DNHD1, DOCK4, DPCD, DPM2, DRC11, DRC8, DRICH1, DRP2, DSC2, DTHD1, DYNLL1, DYRK2, DYRK3, DYSF, E2F2, E2F4, ECHDC2, ECSIT, EEF1A2, EIF1, EIF1B, EIF2AK1, EIF2AK2, EIF3B, EIF5A, ELL2, ELOB, ELOF1, EMC3, EMID1, ENDOD1, ENTPD5, ENTREP2, EPB41, EPB42, EPHA4, EPN1, EPOR, EPSTI1, ERBB2, ERFE, ERMAP, ETV7, EXOG, F5, FABP2, FABP6, FAHD1, FAM117A, FAM185A, FAM20B, FAXDC2, FBXL5, FBXO32, FBXO39, FBXO7, FBXO9, FCAR, FCGR1A, FCHO2, FCRL3, FCRL6, FECH, FEM1A, FFAR2, FGD4, FGF13, FGF14, FGF8, FGFBP2, FHDC1, FHIP2A, FHL2, FIS1, FKBP10, FKBP8, FKRP, FLCN, FLYWCH1, FOLR3, FOXJ2, FOXO3, FOXO3B, FOXO4, FPR1, FPR2, FRK, FRMD4A, FTCD, FTH1, FTL, FUNDC2, FURIN, FZD5, FZR1, GABARAP, GABARAPL2, GABRB2, GADD45A, GAL3ST2, GALNT5, GATA1, GATA3, GBGT1, GCA, GCAT, GCK, GCLC, GDE1, GET3, GFUS, GHITM, GID4, GID8, GIMAP1-GIMAP5, GJC2, GK, GLIS1, GLRA1, GLRA3, GLRX5, GLT1D1, GLUL, GMPR, GNA12, GNAS, GNB2, GNLY, GPAT3, GPHA2, GPLD1, GPR146, GPR160, GPR63, GPR84, GPS2, GPSM2, GPX1, GPX3, GRB10, GRHL2, GRIFIN, GRINA, GRK7, GSK3A, GSPT1, GTPBP1, GUCD1, GUK1, GXYLT2, GYPA, GYPB, GYPC, GYPE, GZMB, GZMK, H1-0, H2AC6, H2AJ, H2BC26, HABP4, HAGH, HBA1, HBA2, HBB, HBD, HBG1, HBG2, HBM, HBQ1, HDDC2, HDGF, HDLBP, HECTD3, HEMGN, HEPACAM2, HERC5, HEYL, HIP1, HIPK1, HK1, HK3, HMBS, HPS1, HSD17B11, HSD17B14, HYDIN, IFI27, IFI44, IFI44L, IFI6, IFIT1, IFIT1B, IFIT2, IFIT3, IFIT5, IFITM3, IFT52, IGF2, IGF2BP2, IGSF6, IL15RA, IL1RN, IL27, IL32, IL7R, INPP5K, IQANK1, IRAK3, ISCA1, ISCU, ISG15, ITLN1, ITPR3, ITSN1, JAKMIP2, JAZF1, JSRP1, JTB, JUND, KANK2, KAT2B, KCNG2, KCNH1, KCNH2, KCNJ9, KEL, KIAA0930, KIAA1958, KIAA2012, KIF13A, KIF14, KIF15, KIF18A, KIF4A, KIF5C, KLC3, KLF1, KLF12, KLHDC8A, KLRB1, KLRD1, KLRK1, KRABD1, KREMEN1, KRT1, KSR2, LCK, LDLRAP1, LEP, LEPR, LGALS3, LGI2, LGR6, LHFPL2, LILRA5, LILRA6, LIPM, LIPN, LLPH, LMNB1, LPCAT2, LRP10, LRRC2, LRRC4, LRRD1, LSMEM2, LTBP2, LURAP1, LYL1, LYPD2, MAF1, MAN2A2, MAOA, MAP1LC3B, MAP2K2, MAP2K3, MAP2K7, MAP3K19, MARCKS, MARF1, MARK3, MATK, MBNL3, MBOAT2, MCEMP1, MCF2L2, MCOLN1, MCTP1, MCTP2, MED25, MEGF9, MELK, METTL22, METTL9, MFN2, MFSD2B, MGAM, MGAM2, MICAL2, MIIP, MILR1, MIMS2, MKNK2, MKRN1, MLC1, MMP9, MOSPD1, MPG, MPP1, MSR1, MTMR3, MX1, MX2, MXI1, MYBL1, MYBL2, MYL4, MYL6, MYO10, MYO3A, MYO6, MYOM2, NACAD, NAIP, NALF2, NAPA, NARF, NATD1, NCALD, NCKAP5, NCOA4, NEDD4L, NEIL3, NEMF, NFATC2, NFE2, NFIL3, NFIX, NKG7, NLRC3, NLRC4, NME1-NME2, NPL, NPRL3, NR1D2, NR5A2, NRDC, NRIP3, NRXN3, NSG1, NT5M, NTAN1, NTRK2, NUAK1, NUCB1, NUDT4, NUDT4B, NUSAP1, OAS2, OAS3, OAT, OAZ1, ODC1, OOEP, OPTN, OR2T8, OR2W3, ORMDL3, OSBP2, P2RY13, P4HA3, PA2G4, PADI2, PADI4, PAQR9, PARP10, PARP9, PARPBP, PBX1, PBX4, PCBP1, PCBP2, PCDH1, PCGF5, PCNX2, PCTP, PCYT1B, PDE2A, PDE4DIP, PDGFD, PDGFRL, PFKFB2, PGBDF, PHLPP2, PHOSPHO1, PICALM, PIERCE1, PIK3R2, PIM1, PINK1, PIP4K2A, PIP5K1B, PITHD1, PKD1L3, PLAAT1, PLAUR, PLB1, PLCL2, PLEK2, PLEKHA8, PLPP4, PLSCR1, PLSCR4, PNKD, PNP, PNPLA2, POC1B, POC1B-GALNT4, POLE2, POLQ, POLR1D, POLR2J2, POPDC2, POTEG, POU2F1, POU2F3, PPM1A, PPP1CB, PPP1R9B, PPP2R5B, PPP3R1, PPP6R1, PRCC, PRDM5, PRDX2, PRDX5, PRDX6, PRH1, PRKCH, PROK2, PRR5-ARHGAP8, PRSS23, PRSS50, PRY, PSMD4, PSME4, PSMF1, PSTPIP2, PTGES3, PTGFR, PTPRD, PTPRF, PTPRN2, PYGL, QPCT, QPRT, R3HDM4, RAB11B, RAB25, RAB2B, RAB3IL1, RAB5A, RAB6A, RAB6B, RAD21L1, RAD23A, RALB, RALBP1, RANBP10, RANBP9, RAP1GAP, RASA3, RASGEF1C, RBBP8, RBFOX3, RBM38, RCL1, REG4, REPS2, RETN, RETREG2, REXO2, RGCC, RGPD4, RGS10, RGS6, RHAG, RHBDD1, RHBDL3, RHCE, RHD, RHOXF1, RIC3, RILP, RIOK3, RIPOR3, RMC1, RMND5A, RNF10, RNF11, RNF123, RNF14, RNF17, RNF175, RNF182, RNF187, RNF40, ROPN1L, RORA, RPE, RPIA, RPL36A-HNRNPH2, RPS12, RRAGD, RSAD2, RSU1, RTP5, RUMY1, RUNDC3A, RXRA, S100A12, S100A13, S100A8, S100A9, S100P, SACK1A, SAMD9, SBK1, SCART1, SCGN, SCN5A, SCN9A, SDCBP, SEC14L1, SEC14L4, SEC62, SELENBP1, SELENOK, SELL, SEMA6B, SERF2, SERPINA1, SERPING1, SESN3, SFRP2, SGIP1, SH3PXD2B, SHARPIN, SHF, SHISA7, SHISAL2A, SIAH2, SIDT1, SIGLEC1, SIGLEC5, SIPA1L2, SIRPB1, SIRPB2, SIRPD, SKA3, SLA2, SLAMF6, SLC14A1, SLC15A3, SLC18B1, SLC1A1, SLC1A5, SLC22A23, SLC22A4, SLC24A4, SLC25A26, SLC25A37, SLC25A39, SLC25A42, SLC25A48, SLC26A8, SLC2A1, SLC2A4, SLC30A10, SLC38A5, SLC40A1, SLC43A1, SLC44A5, SLC48A1, SLC4A1, SLC66A2, SLC6A19, SLC6A8, SLC6A9, SLC7A1, SLC7A5, SLC9A4, SLC9B1, SLFN12L, SLFN14, SLIT2, SMAD9, SMIM1, SMIM24, SMIM5, SMOX, SNCA, SNPH, SNX3, SOHLH2, SORT1, SOSTDC1, SOX6, SPICE1, SPINK8, SPOCK2, SPON2, SPOPL, SPSB3, SPTA1, SPTB, SRGAP2, SRRD, SRSF8, SRXN1, ST13, ST3GAL2, ST3GAL6, ST6GALNAC4, STARD9, STAU1, STEAP3, STEAP4, STIL, STK11, STK39, STK4, STMP1, STOM, STOML2, STON1-GTF2A1L, STRADB, STXBP2, SUCO, SULT1B1, SULT1C4, SVBP, SWT1, SYTL2, TAL1, TALDO1, TANGO2, TAS2R30, TBC1D22B, TBCEL, TBX21, TCF3, TCP11L2, TDRD9, TECTA, TENT5C, TERF2IP, TESC, TEX11, TFDP1, TFE3, TFR2, TFRC, TGFBR3, TGM2, THEM5, THOC7, TIMM23, TIMP2, TIPE3, TK1, TLCD4, TLCD4-RWDD3, TLN2, TLR2, TLR5, TLR8, TMBIM1, TMC5, TMCC2, TMEM150C, TMEM158, TMEM183A, TMEM200B, TMEM272, TMEM63B, TMEM86B, TMEM9B, TMOD1, TNFAIP6, TNFSF10, TNFSF13B, TNIK, TNIP1, TNS1, TNXB, TPGS2, TPRG1L, TPX2, TRAK2, TRAPPC5, TRIM10, TRIM58, TRIP12, TRPM8, TSPAN5, TSPAN7, TSPO2, TSTD2, TUBB2A, TUBB4B, TVP23C-CDRT4, TWIST2, TXN, TXNDC16, UBA52, UBAC1, UBALD2, UBAP1, UBASH3A, UBB, UBE2F, UBE2H, UBE2M, UBE2O, UBE2V1, UBL7, UBXN6, UGT2B17, UPK1B, UPK2, UPRT, USHBP1, USP12, USP32, VCF1, VNN1, VSTM2B, VTI1B, VWCE, WASF2, WBP2, WDFY3, WDR26, WDR45, WDTC1, WIPF3, WIPI1, WIPI2, WNK1, WNT8B, WSCD2, XAF1, XK, XPO7, YBX1, YBX3, YIPF3, YIPF6, YOD1, YPEL1, YPEL3, YPEL5, YY1AP1, ZAP70, ZCCHC2, ZDHHC14, ZDHHC19, ZDHHC3, ZER1, ZMAT2, ZNF117, ZNF253, ZNF428, ZNF438, ZNF705A, ZNF831, ZRANB1, ZSWIM5
Column: 1805216.f2.txt--gene_name
Caption: Table S2: the list of DE-mRNAs in PBMCs between DCC patients and LC controls  Click here for additional data file

Genes (21): ATG9A, BCAM, CCL5, COL6A2, FGFBP2, GABARAP, GABARAPL2, GADD45A, GAPDH, GXYLT2, GZMB, IFI27, IFIT2, IFIT3, MAP1LC3B, MKRN1, MYBL2, RORA, SELENBP1, SLC4A1, TMOD1
Column: 1805216.f1.docx-0-Gene_Symbol
Caption: Table S1: primer sequences for qRT-PCR  Click here for additional data file

Genes (1003): AASDH, ABCA7, ABCB8, ABCC4, ABCD4, ABCF3, ABCG1, ABHD14B, ABHD17A, ABHD3, ABR, ABTB1, ACACA, ACAD10, ACADVL, ACP5, ACSF3, ACSL6, ACSS2, ADA, ADAM19, ADAMTS1, ADARB1, ADCY9, ADD1, ADD3, ADGRE2, ADGRE3, ADIPOR2, ADNP, AFF3, AGAP3, AKAP8, AKAP8L, AKR1A1, AKT2, ALAD, ALAS2, ALDH16A1, ALG11, ALG13, ALG9, ALKBH6, AMDHD2, AMY2B, ANK1, ANK3, ANKAR, ANKHD1-EIF4EBP3, ANKLE2, ANKMY1, ANKRD13D, ANKRD28, ANKRD36B, ANKS3, ANO9, ANTKMT, AP1G1, AP1G2, AP2A2, AP2B1, AP3D1, AP4M1, AP5Z1, APC, APEH, APH1A, APLF, APTX, ARAP1, ARFIP1, ARFIP2, ARHGAP17, ARHGAP30, ARHGAP32, ARHGEF40, ARIH1, ARIH2, ARL16, ARL4A, ARMC10, ARNT, ASAH1, ASGR2, ASPH, ATG9A, ATM, ATP10D, ATP13A1, ATP13A2, ATP2C1, ATP5F1C, ATP7A, ATP8A1, ATP9B, ATXN2L, AUP1, B4GALT3, BACC1, BAG6, BAP1, BARD1, BBS1, BCL2L11, BCL7B, BCR, BCS1L, BECN1, BLOC1S5, BLOC1S6, BLVRB, BMP2K, BOD1L1, BOLA3, BPGM, BPHL, BPTF, BRAF, BRD8, BSDC1, BTLA, BTN3A2, BTN3A3, BUD23, C11orf21, CA5B, CABIN1, CALCOCO1, CAMK2G, CAMKK2, CAMTA2, CAPN1, CAPN10, CAPN12, CAPN2, CAPN3, CAPRIN2, CAPS, CARF, CARMIL2, CASC3, CBFA2T2, CBLB, CBLL1, CBX7, CCAR1, CCDC28B, CCDC57, CCDC88C, CCM2, CCND3, CCNDBP1, CCNL1, CCP110, CD274, CD300A, CD300LF, CD6, CD72, CD84, CD96, CDC14A, CDC16, CDC42SE1, CDH23, CDIPT, CEACAM1, CELF1, CEP164, CEP295, CEP350, CEP43, CEP63, CEP85, CERS5, CHI3L1, CHKB, CHMP4A, CIITA, CLASP1, CLEC16A, CLK2, CLN3, CMC1, CMTM3, CNBP, CNOT1, CNOT2, CNOT3, CNPPD1, CNTNAP3, CNTRL, COA1, COL19A1, COPA, COPS3, COPS5, COQ6, COQ7, COX20, CPNE1, CPSF1, CPSF7, CPT1B, CR1, CR1L, CRACR2A, CRACR2B, CRELD1, CROCC, CSF2RA, CSNK2A1, CSPP1, CSRNP2, CTBP2, CTDNEP1, CTDSPL, CTNNAL1, CTNNB1, CYB5A, CYB5D1, CYB5R1, CYBC1, CYRIB, DAB2, DAPP1, DARS2, DCAF11, DCAF6, DCLRE1C, DCP1A, DCUN1D4, DCXR, DDB2, DDX3X, DECR2, DEDD2, DENND10, DENND6B, DERL3, DET1, DGKA, DGUOK, DHRS4, DIAPH2, DLG1, DLST, DMAC2L, DMTF1, DMTN, DNAH1, DNAJB2, DNAJC2, DNASE1, DNHD1, DNM2, DNMT1, DPH2, DPH5, DPM1, DPM2, DPP8, DRAM2, DUSP28, DVL2, DYRK2, DYRK3, E2F4, ECHDC2, ECI2, ECSIT, EHMT1, EHMT2, EIF3B, EIF4G3, ELMOD3, EMC9, EME2, ENGASE, ENKUR, ENOSF1, ENTR1, EOLA2, EP400, EPB41, EPG5, EPHA1, EPHB1, EPHB6, ERLEC1, ERMP1, ERP29, ETAA1, EVA1B, EVI5, EXOC3, EXOC6, EXOC7, EXOG, FAHD2A, FAM107B, FAM120B, FAM185A, FAM193B, FAM78A, FAN1, FANCD2, FANCL, FARS2, FARSA, FAXDC2, FBF1, FBH1, FBRSL1, FBXL6, FBXO7, FBXO9, FBXW11, FBXW5, FCMR, FCRL3, FCSK, FES, FGFR1OP2, FKBP1B, FLACC1, FLCN, FLOT1, FLOT2, FMNL3, FN3KRP, FNBP4, FOLR3, FTH1, FUZ, FYB1, FYN, FZR1, GALE, GALT, GAPVD1, GATA1, GATD1, GDPD5, GFUS, GGA3, GGACT, GGCX, GHDC, GIGYF1, GIT2, GLS, GLUL, GMPPA, GNAS, GNB2, GNG2, GNLY, GNPAT, GOLGA4, GOSR2, GPAT3, GPATCH4, GPR155, GPS1, GPS2, GSS, GTF3C2, GTPBP3, GUCD1, GUK1, GYPA, HACE1, HACL2, HAGH, HAUS2, HAUS7, HDAC10, HDAC6, HDAC9, HDLBP, HECTD3, HECTD4, HEMK1, HERC3, HGS, HINFP, HIP1R, HIPK1, HIVEP3, HK1, HLA-A, HLA-C, HLA-DOA, HMGXB3, HNRNPL, HNRNPM, HNRNPU, HPS1, HPS4, HSF1, HSF2, HTRA2, HTT, HYCC2, ICMT, IDH3A, IFI44L, IFNGR1, IFRD2, IFT122, IFT43, IFT88, IGF2R, IGFLR1, IKBIP, IKBKB, IKZF1, IL32, IL6R, ILF3, IMMP1L, IMP4, ING4, INPP5K, INTS6, INTS6L, IPCEF1, IPO4, IQCE, IRAK4, IRF3, IRF7, ISCU, ISYNA1, ITGAE, ITGAL, JADE2, JTB, KANSL2, KARS1, KAT6B, KCNN4, KCTD18, KCTD20, KDM1B, KDM4C, KIAA0753, KIAA1328, KIF22, KIF27, KLC2, KLF8, KLHDC2, KLHDC4, KLHDC8B, KLHL2, KLHL24, KLHL5, KPNA1, KRABD3, KREMEN1, L3MBTL1, LAIR1, LARP4B, LARS1, LAT, LDLRAD4, LETMD1, LIAS, LILRA1, LIMD2, LIMS2, LIX1L, LRBA, LRCH4, LRP8, LRRC28, LSM1, LSR, LST1, LTBP2, LTK, LYPLAL1, LZTFL1, MACF1, MADD, MALT1, MAMDC4, MAN2A2, MAN2C1, MAP2K2, MAP2K3, MAP4, MAP7D1, MAPK9, MARCHF6, MARCHF7, MARF1, MARK3, MAT2B, MAU2, MAVS, MBD1, MBNL1, MCM7, MCOLN1, MCTP2, MCTS1, MDFIC, MED16, MED24, MED25, MEF2A, MESD, METTL14, METTL22, METTL23, METTL8, MFF, MFN2, MFSD2B, MGLL, MGME1, MICAL1, MICAL2, MICOS10, MIIP, MINDY3, MKNK2, MKRN1, MLH3, MLST8, MMS19, MMS22L, MOB1B, MOB2, MOGS, MPP1, MPPE1, MRNIP, MRPL43, MRPL48, MRPS2, MRPS28, MRTFB, MSMO1, MT1E, MTG1, MTMR2, MTO1, MUS81, MUTYH, MXD4, MYD88, MYO15B, MYO18A, MYO19, N4BP2L1, NAA10, NAA40, NABP1, NACA, NADSYN1, NARF, NARS1, NAXD, NCF1, NCOA2, NDUFA3, NDUFAF6, NDUFB5, NECAB3, NEK4, NELFE, NELL2, NFIX, NFKBID, NFYB, NHSL2, NKG7, NME4, NME6, NMRK1, NOL9, NOP16, NPHP3, NPHP4, NPIPB5, NPL, NR2C1, NRL, NSD2, NSMCE1, NSMCE2, NTPCR, NUCB1, NUDT16L1, NUP54, NUP62, NUP88, NUP98, OBSCN, ODF2, OGFOD2, OGFOD3, OPA1, OPN3, ORC4, ORC5, OSBPL2, OSBPL8, OXCT1, P2RX7, P2RY10, PABPC1, PACS2, PARN, PARP12, PAXIP1, PCBP2, PCNX1, PCYT2, PDCD10, PDE8A, PDPR, PDXK, PEX6, PFAS, PFDN5, PHC3, PHF1, PHF8, PIGB, PIH1D1, PILRB, PINK1, PKD2, PKIG, PLA2G6, PLEC, PLSCR1, PLSCR3, PNP, PNPLA2, POP5, PORCN, POU2F2, PPIH, PPIL3, PPME1, PPOX, PPP1R12B, PPP1R3E, PPP2R5B, PPP3CC, PPP4R3B, PPP6C, PRAM1, PRC1, PRKRIP1, PRKX, PRMT7, PRORP, PRPS2, PRR5, PRR5L, PSMD4, PSME3IP1, PSTPIP2, PTBP2, PTCH1, PTK2B, PTPN6, PTPRC, PUM2, PYROXD2, R3HCC1L, RAB34, RAB3IP, RAB4A, RAB4B, RAB5C, RABGAP1L, RAD23A, RAD52, RALGAPA2, RALGDS, RANGAP1, RAP1GDS1, RASAL3, RASSF5, RBM25, RBM39, RBM5, RBM8A, RBPJ, RCHY1, RCOR3, RELA, RELB, RELCH, REPS1, RETREG2, REX1BD, REXO2, RFNG, RGP1, RGS3, RHBDD1, RHD, RHOT2, RIC8B, RIOK3, RLIG1, RMC1, RMDN1, RMND5B, RNASEH2A, RNF121, RNF123, RNF126, RNF24, RNF31, RNF38, RNF40, RNPEPL1, RPE, RPH3AL, RPL3, RPL30, RPLP0, RPS15A, RPS23, RPS6KA3, RPS6KB2, RPUSD3, RUFY3, RUNDC3A, RUNX1, RUNX3, SAFB2, SAMD9L, SAR1B, SAXO6, SCLT1, SCOC, SCRN2, SDR39U1, SEC22C, SEC31B, SECISBP2, SELENBP1, SEMA3C, SENP5, SERAC1, SERPINA1, SETD4, SETD9, SF3B3, SFI1, SFXN1, SH3BP1, SH3BP5, SHMT1, SHMT2, SIRT6, SKA2, SKAP1, SLC11A2, SLC12A7, SLC14A1, SLC18B1, SLC22A15, SLC22A4, SLC22A5, SLC25A15, SLC25A37, SLC25A38, SLC25A39, SLC26A6, SLC27A1, SLC2A9, SLC36A1, SLC38A9, SLC44A2, SLC49A3, SLC71A2, SLMAP, SMAD2, SMARCB1, SMG7, SMG9, SMPD4, SMPDL3A, SNRPA1, SNU13, SNX14, SNX15, SOCS7, SP140, SPOP, SPPL2B, SPSB3, SREBF2, SRP54, SRSF11, SSB, SSRP1, ST3GAL1, ST6GALNAC4, ST6GALNAC6, STAT6, STAU2, STIL, STIM2, STK11, STK39, STOML1, STX18, STXBP2, SUCO, SUDS3, SUPT20H, SYNGAP1, SYTL1, SZT2, TAB3, TAF6, TAFAZZIN, TAL1, TANGO2, TAPT1, TARBP1, TASOR, TASOR2, TBC1D10C, TBC1D32, TBC1D5, TBCE, TCF7, TDP1, TEDC1, TENT2, TENT4B, TFDP1, TGIF2, THBS3, THEMIS, TIAL1, TIMM17B, TIMM8A, TIRAP, TLE3, TLK2, TLR1, TM7SF2, TMBIM1, TMBIM4, TMEM11, TMEM116, TMEM14B, TMEM150A, TMEM175, TMEM176B, TMEM183A, TMEM218, TMEM259, TMEM263, TMEM50B, TMEM9B, TMX3, TNFAIP8, TNFRSF25, TNFRSF8, TNKS, TNPO2, TNRC6C, TOE1, TOGARAM1, TOM1, TOP3B, TPGS2, TPM1, TPP1, TRAK2, TRAPPC11, TRERF1, TRIM14, TRMO, TRMU, TRPM7, TRRAP, TSLIG1, TSNARE1, TSPAN14, TSPAN17, TSPAN32, TSPOAP1, TSSC4, TSTD1, TTC31, TTLL11, TUBD1, TUBE1, TUBGCP2, TVP23C, TXNRD2, U2AF1L4, UBAP2, UBE2D3, UBE2J2, UBE2V1, UBE3A, UBE4A, UBL5, UBOX5, UBQLN1, UBR2, UBR3, UFM1, UGGT1, UIMC1, UMAD1, UNC50, UPF3A, USF2, USP14, USP28, USP37, USP8, VCF1, VEZT, VILL, VPS28, VPS51, VRK2, VWA8, WAC, WASHC2C, WBP1, WDFY2, WDFY3, WDPCP, WDR26, WDR27, WDR45, WDR49, WDR74, WDTC1, WIPF1, WIPI1, WIZ, WNK1, WRNIP1, XPOT, XRCC1, XRN1, XRRA1, YAF2, YIF1B, YIPF4, YPEL5, YY1AP1, ZBTB16, ZBTB20, ZBTB25, ZC3H13, ZCCHC17, ZDHHC3, ZFAND1, ZFAND4, ZFPL1, ZFYVE16, ZMYM5, ZMYND11, ZNF107, ZNF148, ZNF160, ZNF180, ZNF195, ZNF280D, ZNF317, ZNF337, ZNF33B, ZNF346, ZNF394, ZNF451, ZNF532, ZNF561, ZNF573, ZNF586, ZNF592, ZNF598, ZNF653, ZNF654, ZNF831, ZNF875, ZNG1A, ZNG1B, ZSCAN25, ZSCAN26, ZSWIM8
Column: 1805216.f9.txt--Unnamed_1
Caption: Table S9: the list of regulated alternative splicing events decompensated cirrhosis  Click here for additional data file

Genes (999): AASDH, ABCA7, ABCB8, ABCC4, ABCD4, ABCF3, ABCG1, ABHD14B, ABHD17A, ABHD3, ABR, ABTB1, ACACA, ACAD10, ACADVL, ACP5, ACSF3, ACSL6, ACSS2, ADA, ADAM19, ADAMTS1, ADARB1, ADCY9, ADD1, ADD3, ADGRE2, ADGRE3, ADIPOR2, ADNP, AFF3, AGAP3, AKAP8, AKAP8L, AKR1A1, AKT2, ALAD, ALAS2, ALDH16A1, ALG11, ALG13, ALG9, ALKBH6, AMDHD2, AMY2B, ANK1, ANK3, ANKAR, ANKHD1-EIF4EBP3, ANKLE2, ANKMY1, ANKRD13D, ANKRD28, ANKRD36B, ANKS3, ANO9, ANTKMT, AP1G1, AP1G2, AP2A2, AP2B1, AP3D1, AP4M1, AP5Z1, APC, APEH, APH1A, APLF, APTX, ARAP1, ARFIP1, ARFIP2, ARHGAP17, ARHGAP30, ARHGAP32, ARHGEF40, ARIH1, ARIH2, ARL16, ARL4A, ARMC10, ARNT, ASAH1, ASGR2, ASPH, ATG9A, ATM, ATP10D, ATP13A1, ATP13A2, ATP2C1, ATP5F1C, ATP7A, ATP8A1, ATP9B, ATXN2L, AUP1, B4GALT3, BACC1, BAG6, BAP1, BARD1, BBS1, BCL2L11, BCL7B, BCR, BCS1L, BECN1, BLOC1S5, BLOC1S6, BLVRB, BMP2K, BOD1L1, BOLA3, BPGM, BPHL, BPTF, BRAF, BRD8, BSDC1, BTLA, BTN3A2, BTN3A3, BUD23, C11orf21, CA5B, CABIN1, CALCOCO1, CAMK2G, CAMKK2, CAMTA2, CAPN1, CAPN10, CAPN12, CAPN2, CAPN3, CAPRIN2, CAPS, CARF, CARMIL2, CASC3, CBFA2T2, CBLB, CBLL1, CBX7, CCAR1, CCDC28B, CCDC57, CCDC88C, CCM2, CCND3, CCNDBP1, CCNL1, CCP110, CD274, CD300A, CD300LF, CD6, CD72, CD84, CD96, CDC14A, CDC16, CDC42SE1, CDH23, CDIPT, CEACAM1, CELF1, CEP164, CEP295, CEP350, CEP43, CEP63, CEP85, CERS5, CHI3L1, CHKB, CHMP4A, CIITA, CLASP1, CLEC16A, CLK2, CLN3, CMC1, CMTM3, CNBP, CNOT1, CNOT3, CNPPD1, CNTNAP3, CNTRL, COA1, COL19A1, COPA, COPS3, COPS5, COQ6, COQ7, COX20, CPNE1, CPSF1, CPSF7, CPT1B, CR1, CR1L, CRACR2A, CRACR2B, CRELD1, CROCC, CSF2RA, CSNK2A1, CSPP1, CSRNP2, CTBP2, CTDNEP1, CTDSPL, CTNNAL1, CTNNB1, CYB5A, CYB5D1, CYB5R1, CYBC1, CYRIB, DAB2, DAPP1, DARS2, DCAF11, DCAF6, DCLRE1C, DCP1A, DCUN1D4, DCXR, DDB2, DDX3X, DECR2, DEDD2, DENND10, DENND6B, DERL3, DET1, DGKA, DGUOK, DHRS4, DIAPH2, DLG1, DLST, DMAC2L, DMTF1, DMTN, DNAH1, DNAJB2, DNAJC2, DNASE1, DNHD1, DNM2, DNMT1, DPH2, DPH5, DPM1, DPM2, DPP8, DRAM2, DUSP28, DVL2, DYRK2, DYRK3, E2F4, ECHDC2, ECI2, ECSIT, EHMT1, EHMT2, EIF3B, EIF4G3, ELMOD3, EMC9, EME2, ENGASE, ENKUR, ENOSF1, ENTR1, EOLA2, EP400, EPB41, EPG5, EPHA1, EPHB1, EPHB6, ERLEC1, ERMP1, ERP29, ETAA1, EVA1B, EVI5, EXOC3, EXOC6, EXOC7, EXOG, FAHD2A, FAM107B, FAM120B, FAM185A, FAM193B, FAM78A, FAN1, FANCD2, FANCL, FARS2, FARSA, FAXDC2, FBF1, FBH1, FBRSL1, FBXL6, FBXO7, FBXO9, FBXW11, FBXW5, FCGR2C, FCMR, FCRL3, FCSK, FES, FGFR1OP2, FKBP1B, FLACC1, FLCN, FLOT1, FLOT2, FMNL3, FN3KRP, FNBP4, FOLR3, FTH1, FUZ, FYB1, FYN, FZR1, GALE, GALT, GAPVD1, GATA1, GATD1, GDPD5, GFUS, GGA3, GGACT, GGCX, GHDC, GIGYF1, GIT2, GLS, GLUL, GMPPA, GNAS, GNB2, GNG2, GNLY, GNPAT, GOLGA4, GOSR2, GPAT3, GPATCH4, GPR155, GPS1, GPS2, GSS, GTF3C2, GTPBP3, GUCD1, GUK1, GYPA, HACE1, HACL2, HAGH, HAUS2, HAUS7, HDAC10, HDAC6, HDAC9, HDLBP, HECTD3, HECTD4, HEMK1, HERC3, HGS, HINFP, HIP1R, HIPK1, HIVEP3, HK1, HLA-A, HLA-C, HLA-DOA, HMGXB3, HNRNPL, HNRNPM, HNRNPU, HPS1, HPS4, HSF1, HSF2, HTRA2, HTT, HYCC2, ICMT, IDH3A, IFI44L, IFNGR1, IFRD2, IFT122, IFT43, IFT88, IGF2R, IGFLR1, IKBIP, IKBKB, IKZF1, IL32, IL6R, ILF3, IMMP1L, IMP4, ING4, INPP5K, INTS6, INTS6L, IPCEF1, IPO4, IQCE, IRAK4, IRF3, IRF7, ISCU, ISYNA1, ITGAE, ITGAL, JADE2, JTB, KANSL2, KARS1, KAT6B, KCNN4, KCTD18, KCTD20, KDM1B, KDM4C, KIAA0753, KIAA1328, KIF22, KIF27, KLC2, KLF8, KLHDC2, KLHDC4, KLHDC8B, KLHL2, KLHL24, KLHL5, KPNA1, KRABD3, KREMEN1, L3MBTL1, LAIR1, LARP4B, LARS1, LAT, LDLRAD4, LETMD1, LIAS, LILRA1, LIMD2, LIMS2, LIX1L, LRBA, LRCH4, LRP8, LRRC28, LSM1, LSR, LST1, LTBP2, LTK, LYPLAL1, LZTFL1, MACF1, MADD, MALT1, MAMDC4, MAN2A2, MAN2C1, MAP2K2, MAP2K3, MAP4, MAP7D1, MAPK9, MARF1, MARK3, MAT2B, MAU2, MAVS, MBD1, MBNL1, MCM7, MCOLN1, MCTP2, MCTS1, MDFIC, MED16, MED24, MED25, MEF2A, MESD, METTL14, METTL22, METTL23, METTL8, MFF, MFN2, MFSD2B, MGLL, MGME1, MICAL1, MICAL2, MICOS10, MIIP, MINDY3, MKNK2, MKRN1, MLH3, MLST8, MMS19, MMS22L, MOB1B, MOB2, MOGS, MPP1, MPPE1, MRNIP, MRPL43, MRPL48, MRPS2, MRPS28, MRTFB, MSMO1, MT1E, MTG1, MTMR2, MTO1, MUS81, MUTYH, MXD4, MYD88, MYO15B, MYO18A, MYO19, N4BP2L1, NAA10, NAA40, NABP1, NACA, NADSYN1, NARF, NARS1, NAXD, NCF1, NCOA2, NDUFA3, NDUFAF6, NDUFB5, NECAB3, NEK4, NELFE, NELL2, NFIX, NFKBID, NFYB, NHSL2, NKG7, NME4, NME6, NMRK1, NOL9, NOP16, NPHP3, NPHP4, NPIPB5, NPL, NR2C1, NRL, NSD2, NSMCE1, NSMCE2, NTPCR, NUCB1, NUDT16L1, NUP54, NUP62, NUP88, NUP98, OBSCN, ODF2, OGFOD2, OGFOD3, OPA1, OPN3, ORC4, ORC5, OSBPL2, OSBPL8, OXCT1, P2RX7, P2RY10, PABPC1, PACS2, PARN, PARP12, PAXIP1, PCBP2, PCNX1, PCYT2, PDCD10, PDE8A, PDPR, PDXK, PEX6, PFAS, PFDN5, PHC3, PHF1, PHF8, PIGB, PIH1D1, PILRB, PINK1, PKD2, PKIG, PLA2G6, PLEC, PLSCR1, PLSCR3, PNP, PNPLA2, POP5, PORCN, POU2F2, PPIH, PPIL3, PPME1, PPOX, PPP1R12B, PPP1R3E, PPP2R5B, PPP3CC, PPP4R3B, PPP6C, PRAM1, PRC1, PRKRIP1, PRKX, PRMT7, PRORP, PRPS2, PRR5, PRR5L, PSMD4, PSME3IP1, PSTPIP2, PTBP2, PTCH1, PTK2B, PTPN6, PTPRC, PUM2, PYROXD2, R3HCC1L, RAB34, RAB3IP, RAB4A, RAB4B, RAB5C, RABGAP1L, RAD23A, RAD52, RALGAPA2, RALGDS, RANGAP1, RAP1GDS1, RASAL3, RASSF5, RBM25, RBM39, RBM5, RBM8A, RBPJ, RCHY1, RCOR3, RELA, RELB, RELCH, REPS1, RETREG2, REX1BD, REXO2, RFNG, RGP1, RGS3, RHBDD1, RHD, RHOT2, RIC8B, RIOK3, RLIG1, RMC1, RMDN1, RMND5B, RNASEH2A, RNF121, RNF123, RNF24, RNF31, RNF38, RNF40, RNPEPL1, RPE, RPH3AL, RPL3, RPL30, RPLP0, RPS15A, RPS23, RPS6KA3, RPS6KB2, RPUSD3, RUFY3, RUNDC3A, RUNX1, RUNX3, SAFB2, SAMD9L, SAR1B, SAXO6, SCLT1, SCOC, SCRN2, SDR39U1, SEC22C, SEC31B, SECISBP2, SELENBP1, SEMA3C, SENP5, SERAC1, SERPINA1, SETD4, SETD9, SF3B3, SFI1, SFXN1, SH3BP1, SH3BP5, SHMT1, SHMT2, SKA2, SKAP1, SLC11A2, SLC12A7, SLC14A1, SLC18B1, SLC22A15, SLC22A4, SLC22A5, SLC25A15, SLC25A37, SLC25A38, SLC25A39, SLC26A6, SLC27A1, SLC2A9, SLC36A1, SLC38A9, SLC44A2, SLC49A3, SLC71A2, SLMAP, SMAD2, SMARCB1, SMG7, SMG9, SMPD4, SMPDL3A, SNRPA1, SNU13, SNX14, SNX15, SOCS7, SP140, SPOP, SPPL2B, SPSB3, SREBF2, SRP54, SRSF11, SSB, SSRP1, ST3GAL1, ST6GALNAC4, ST6GALNAC6, STAT6, STAU2, STIL, STIM2, STK11, STK39, STOML1, STX18, STXBP2, SUCO, SUDS3, SUPT20H, SYNGAP1, SYTL1, SZT2, TAB3, TAF6, TAL1, TANGO2, TAPT1, TARBP1, TASOR, TASOR2, TBC1D10C, TBC1D32, TBC1D5, TBC1D7, TBCE, TCF7, TDP1, TEDC1, TENT2, TENT4B, TFDP1, TGIF2, THBS3, THEMIS, TIAL1, TIMM17B, TIMM8A, TIRAP, TLE3, TLK2, TLR1, TM7SF2, TMBIM1, TMBIM4, TMEM11, TMEM116, TMEM14B, TMEM150A, TMEM175, TMEM176B, TMEM183A, TMEM218, TMEM259, TMEM263, TMEM50B, TMEM9B, TMX3, TNFAIP8, TNFRSF25, TNFRSF8, TNKS, TNPO2, TNRC6C, TOE1, TOGARAM1, TOM1, TOP3B, TPGS2, TPM1, TPP1, TRAK2, TRAPPC11, TRERF1, TRIM14, TRMO, TRMU, TRPM7, TRRAP, TSLIG1, TSNARE1, TSPAN14, TSPAN17, TSPAN32, TSPOAP1, TSSC4, TSTD1, TTC31, TTLL11, TUBD1, TUBE1, TUBGCP2, TVP23C, TXNRD2, U2AF1L4, UBAP2, UBE2D3, UBE2J2, UBE2V1, UBE3A, UBE4A, UBL5, UBOX5, UBQLN1, UBR2, UBR3, UFM1, UGGT1, UIMC1, UMAD1, UNC50, UPF3A, USF2, USP14, USP28, USP37, USP8, VCF1, VEZT, VILL, VPS28, VPS51, VRK2, VWA8, WAC, WASHC2C, WBP1, WDFY2, WDFY3, WDPCP, WDR26, WDR27, WDR45, WDR49, WDR74, WDTC1, WIPF1, WIPI1, WIZ, WNK1, WRNIP1, XPOT, XRCC1, XRN1, XRRA1, YAF2, YIF1B, YIPF4, YPEL5, YY1AP1, ZBTB16, ZBTB20, ZBTB25, ZC3H13, ZCCHC17, ZDHHC3, ZFAND1, ZFAND4, ZFPL1, ZFYVE16, ZMYM5, ZMYND11, ZNF107, ZNF148, ZNF160, ZNF180, ZNF195, ZNF280D, ZNF317, ZNF337, ZNF33B, ZNF346, ZNF394, ZNF451, ZNF532, ZNF561, ZNF573, ZNF586, ZNF592, ZNF598, ZNF653, ZNF654, ZNF831, ZNF875, ZNG1A, ZNG1B, ZSCAN25, ZSCAN26, ZSWIM8
Column: 1805216.f9.txt--Unnamed_2
Caption: Table S9: the list of regulated alternative splicing events decompensated cirrhosis  Click here for additional data file

Paper: PMC9691389 (part 2 of 3)
